Paper: PMC11409418
Source: Rummagene, which extracts columns of genes from supplementary tables. Genes are given as human symbols even where the study used another organism, and not in the table's order.

Column: IENZ_39_2398551.nxml-Table_2-Kinase
Genes (12): ACVR2A EGFR ABL1 CAMK1 ERBB2 MAPK3 MET BRAF SRC FLT3 PTK2 MAPK8
